Source: Rummagene, which extracts columns of genes from supplementary tables. Genes are given as human symbols even where the study used another organism, and not in the table's order.

Genes (19): CAV1, CD55, CEACAM5, CPA4, CTSB, GAL, GDF15, GLA, HSPA5, HTATIP2, KLK5, KRT19, KRT2, KRT4, KRT6B, LGALS3, MME, NDRG1, TNFSF9
Column: v1.xml-TABLE_I-Gene

Paper: PMC2887704
